Paper: PMC5360061
Source: Rummagene, which extracts columns of genes from supplementary tables. Genes are given as human symbols even where the study used another organism, and not in the table's order.

Column: 12864_2017_3627_MOESM1_ESM.docx-2-Unnamed_1
Genes (24): ABCA6, ARHGAP44, BLK, CD24, CDK14, CELSR1, CNR2, COL9A2, CXXC5, FCER2, FCRL2, FCRL5, FCRLA, KCNN4, KLHL14, METTL8, RASGRP3, RHOBTB2, SOBP, SYT17, TCF4, WNT3, ZBTB32, ZCCHC18

Column: 12864_2017_3627_MOESM1_ESM.docx-5-Gene_symbol
Genes (68): ANPEP, CD14, CD19, CD1A, CD1B, CD1C, CD1D, CD2, CD22, CD24, CD33, CD36, CD37, CD38, CD3D, CD3E, CD3G, CD4, CD44, CD5, CD55, CD59, CD7, CD8A, CD9, CR1, CR2, CSF1, CSF1R, CSF2RA, CSF3R, EPOR, FCER2, FLT3, FLT3LG, GP1BA, GP9, GYPA, HLA-DRA, HLA-DRB4, IL11RA, IL1B, IL1R1, IL1R2, IL2RA, IL3RA, IL4, IL4R, IL5RA, IL6, IL6R, IL7, IL7R, IL9R, ITGA1, ITGA2, ITGA2B, ITGA4, ITGA5, ITGA6, ITGAM, ITGB3, KIT, MME, MS4A1, TFRC, THPO, TNF

Column: 12864_2017_3627_MOESM1_ESM.docx-6-Gene_symbol
Genes (41): ASXL1, ATM, BAZ2A, BCOR, BIRC3, BRAF, BRCC3, CHEK2, DDX3X, DYRK1A, EGR2, ELF4, EWSR1, FAM50A, FBXW7, FUBP1, GNB1, H1-4, H1-5, IKZF3, IRF4, KRAS, MAP2K1, MED12, MGA, MYD88, NOTCH1, NRAS, NXF1, PIM1, POT1, PTPN11, RPS15, SAMHD1, SF3B1, TP53, TRAF2, TRAF3, XPO1, XPO4, ZMYM3
